Source: Rummagene, which extracts columns of genes from supplementary tables. Genes are given as human symbols even where the study used another organism, and not in the table's order.

Genes (5): CYP11A1 CYP17A1 LIN28A SULT1E1 SYCP3
Column: dgac080.nxml--Target_protein
Caption: #132303 (27). A subpopulation of germ cells was identified through plasma membrane M2A labeling (**Table 1**)  Antibodies used for immunohistochemistry and flow cytometry stainingCleaved caspase 3CYP11ACYP17A1KI67LIN28M2ASYCP3SULT1E1

Paper: PMC9113793
